Gene lists read by software from the paper's tables and supplementary files (Rummagene). Names were converted to human gene symbols, whatever the organism studied; row order is not kept.

Genes (320): ABCA1 ABCA8 ABI3BP ACOT11 ACSM3 ACTN1 ACTN2 ADGRD1 ADH1B ANKRD1 ANKRD2 ARHGAP15 ARHGAP24 ASAP1 ATF3 ATP11A ATP2A2 ATP8B1 ATP8B4 ATXN1 B2M B4GALT1 BACH1 BACH2 BCL2 BICC1 C1S C3 C7 CACNA2D3 CACNB2 CALD1 CBLB CCDC102B CCDC141 CCND3 CD163 CD53 CD55 CD74 CDH19 CDIN1 CFD CHST15 CHSY1 CNKSR3 CNTN4 COL1A2 COL3A1 COL4A1 COL4A4 COL6A1 COL6A3 COLEC12 CORIN COTL1 CPM CRIM1 CRISPLD2 CSDC2 CSF1R CTNNA3 CTSB CTSS CUX1 CYRIA DAAM2 DAB2 DAPK1 DCN DMD DNAAF9 DOCK11 DOCK2 DOCK8 DPYD EDNRA EFNA5 EGFR EIF4G3 ELL2 ELN EMB EMP1 EPB41L3 EPS8 ERRFI1 EVA1C EXOC6B EYA4 EZR F13A1 FAM107B FAM177A1 FBLN5 FBN1 FBXL7 FCGR2A FCGR2B FCGR3A FCGRT FGD2 FGF12 FGF7 FHL2 FILIP1 FKBP5 FLRT2 FMN1 FN1 FOS FOSL2 FRAS1 FRMD3 FRMD4B GAS7 GATA4 GFPT2 GLIS3 GNG2 GRK5 GSN GUCY1A2 GULP1 HCLS1 HDAC9 HEG1 HIGD1B HIVEP2 HSPB7 IER3 IGFBP5 IL10RA IL1R1 IL6R IL6ST INPP4B IQGAP2 IRAK3 ITGA9 ITGB8 JUNB KALRN KCNAB1 KDM6B KLHL31 LCP1 LCP2 LGMN LMO7 LMOD1 LMOD2 LONRF2 LPAR1 LSAMP LTBP1 LYN LYVE1 MAGI1 MAMDC2 MAML3 MAN1A1 MAP1B MAP3K8 MAP4K4 MCAM MERTK MGAT4C MGST1 MICAL3 MLF1 MLIP MPP3 MRC1 MS4A4A MS4A6A MSR1 MT1E MT2A MTSS1 MUC3A MYH10 MYH11 MYH6 MYH7B MYL7 MYO18B MYO1F MYOCD MYOM1 MYPN NABP1 NAMPT NAV2 NCAM2 NCKAP5 NEDD9 NEGR1 NEXN NFKBIA NFKBIZ NID1 NNMT NOSTRIN NPR3 NR4A3 NRAP OBSCN OSMR PAG1 PCOLCE2 PDE1A PDE1C PDE3A PDE4B PDE4D PDK4 PDPN PHACTR1 PHLDB2 PID1 PLA2G2A PLA2G5 PLCE1 PLCL2 PLTP POSTN PPARD PPM1K PRICKLE2 PRKAA2 PSAP PTGIS PTPRE PXDNL RABGAP1L RAD51B RBFOX1 RBM20 RBMS3 RBPMS RDH10 RGS6 RNASE1 RNF144B RNF24 ROBO1 ROR1 RRAS2 S100A10 SAMD4A SAMHD1 SCN7A SEMA5A SEMA6A SERPINF1 SETBP1 SGCD SGK1 SGPP2 SIPA1L1 SKAP2 SLC12A2 SLC4A3 SLC7A2 SLC7A8 SLC9A9 SLCO2A1 SLCO2B1 SLIT2 SMAP2 SORBS1 SORBS2 SOX6 SPARCL1 SPATA6 SPI1 SPOCK1 SPSB1 SPTBN1 ST6GAL1 ST6GALNAC3 STAB1 STAT3 STEAP4 SULF1 SVEP1 SVIL SYNE1 TAOK3 TBC1D8 TBX2 TBX20 TBXAS1 TC2N TEK TFPI TGFBR3 THBS1 THBS4 THSD4 TIMP3 TIPARP TMEM178B TNFAIP8 TNFRSF1B TNFRSF21 TNXB TRDN TRPM7 TTLL7 TTN TXLNB UAP1 UGP2 VGLL4 VIT VSIG4 XIRP2 XPR1
Column: Table4.xlsx-Cell_type_HCM_count_sign_page_D-Cell-type

Genes (184): ACOT11 ACTA2 ADAMTS9 AKAP6 ALDH1A2 ALDH1A3 ANKRD1 ARGLU1 ARHGAP24 ASAP1 ATF3 ATP11A ATP2A2 BTAF1 C3 CCL2 CCSER1 CD163 CDH11 CDH2 CFD CFH CHSY1 CLEC2D CMYA5 COL5A2 COL8A1 COTL1 CRIM1 CRISPLD2 CTNNA3 CUX1 DAPK2 DCLK1 DNAAF9 ELL2 ELN EPB41L4A EVA1C EXOC6B F13A1 FBN2 FCGR3A FGF7 FGR FN1 FNDC3B FOSL2 GFPT2 GNLY GPRC5A HCK HDAC9 HEG1 ICAM1 ID1 IER2 IER3 IGF1 IL6 INHBA INPP1 INPP4B IQGAP2 IRAG1 ITGA10 ITGA9 JUN JUNB KANK1 LAMA2 LAMB1 LILRB2 LMNA LMO7 LMOD1 LPAR1 LPL LRIG3 LRRC2 LTBP1 LYVE1 MAGI1 MAP1B MAP4K4 MECOM MICAL3 MPP3 MS4A4A MT1M MT2A MYH10 MYH6 MYL7 MYO18B MYO1B MYO5B MYOM1 MYOM2 MYPN NABP1 NAMPT NAV2 NEXN NFASC NNMT NPR3 NR4A1 NR4A2 NR4A3 NRAP PCDH9 PDE1C PDE4D PDGFC PDGFD PDZD2 PHLDB2 PKP2 PLA2G2A PLA2G5 PLAUR PLCE1 PLTP PLXDC2 POSTN PPP1R9A PRKAA2 PTP4A3 RABGAP1L RAP1GAP2 RARRES1 RBM20 RDH10 RGS6 RNASE1 RNF130 RNF207 ROBO1 S100A10 SAMD4A SAMHD1 SAMSN1 SBNO2 SGCG SGK1 SGPP2 SIGLEC1 SKAP2 SLA SLC11A1 SLC1A3 SLC8A1 SLCO2A1 SMOC1 SORBS1 SORBS2 SPARC SPECC1 SPTBN1 STEAP4 SVEP1 SVIL SYNE1 TAGLN TBC1D1 TBC1D4 TBC1D8 TBX2 TENM2 THBS1 THBS4 TMEM71 TNFRSF1B TWIST2 TXLNB TYMP UAP1 VGLL4 VMP1 VSIG4 XIRP2 XPR1 ZFP36
Column: Table5.xlsx-Cell_type_RCM_count_sign_page_D-Cell-type

Genes (355): ABCA10 ABCA6 ABCA8 ABCA9 ABCC9 ABI3BP ABLIM1 ACSM3 ACTN1 ACTN2 ADAMTS9 ADGRD1 ADGRE5 AFF1 AGFG1 AHI1 AKAP6 AKNA ALDH1A2 ALPK2 ANK2 ANK3 ANKRD1 ANKRD2 ANXA1 APBB2 ARGLU1 ARHGAP10 ARHGAP24 ARHGAP26 ARHGAP44 ASAP1 ATG7 ATP2B1 ATP6V0A2 ATXN7 B2M B4GALT1 BACE2 BACH1 BMPR2 C14orf180 C7 CACNA2D3 CALCRL CALD1 CAMK2D CASQ2 CAST CCDC141 CCL2 CCNL1 CCNYL1 CD200 CD74 CD9 CDC42SE2 CDH13 CDH19 CDH2 CDK14 CHD1 CHN2 CHRM2 CHSY1 CKMT2 CLMN CMIP CMYA5 CNOT6L COBL COL12A1 COL15A1 COL4A1 COL5A2 COL6A1 COL6A3 COLEC12 CPEB4 CPPED1 CRIM1 CRISPLD2 CTNNA3 CTSB CTSS CUX1 CYSTM1 DAAM2 DAB2 DCN DDX21 DENND4A DES DGKG DLC1 DMXL2 DOCK5 DPYD DSE DTNA DUSP1 EBF1 EBF2 EFNA5 EGFLAM ELMO1 EMCN EMP1 ENG EPB41L3 EPB41L4A EPS8 ERG ERRFI1 ETS1 EVA1C EXOC6B EZR FAM107B FAM177A1 FBLN5 FBN1 FCHSD2 FGF12 FGF7 FHIT FHL2 FHOD3 FLI1 FOXP1 FRMD4B FYN GAS7 GATA2 GFPT2 GNAQ GNG2 GRK5 GSN HCLS1 HEG1 HIBCH HIGD1B HIVEP2 HLA-B HNRNPC HNRNPU HSPB7 HSPG2 ICAM1 ID1 IER3 IL1R1 IL6ST INPP1 INPP4B INPP5D KCNAB1 KCNQ1 KDM6B KIF13B KLF6 KLHL31 KRT18 LAMB1 LAMC1 LDB2 LGMN LMNA LMOD2 LPAR1 LPL LSAMP LTBP4 LYST MAMDC2 MAN1A1 MAP3K8 MAP4K4 MAPK10 ME1 MECOM MEF2C MIDEAS MLIP MSRA MT1E MTSS1 MTUS2 MYBPC3 MYH6 MYH7 MYL7 MYLK3 MYO18B MYO1B MYO9B MYOCD MYOM1 MYOM2 MYOM3 MYOZ2 MYPN NCAM1 NEBL NEDD4L NEDD9 NEGR1 NEXN NFASC NFKB1 NFKBIA NGF NID1 NNT NOSTRIN NOTCH3 NPR3 NR4A1 NRAP OSMR PACRG PALLD PAM PCDH7 PDE3B PDE4DIP PDE8A PDGFD PDGFRB PDLIM5 PDPN PECAM1 PID1 PITPNC1 PKP2 PLA2G2A PLCE1 PLCXD3 PLN PLOD2 PLXDC2 PODXL POSTN PPP1R15B PPP2R5C PRKAA2 PRKCH PSAP PTEN PTGIS PXDNL RAB7A RABGAP1L RAPGEF5 RASSF8 RBMS3 RCAN2 RDH10 RGS5 RIN3 RNASE1 RNF130 RNF144B RNF149 RNF150 RNF213 ROR1 RORA RPS6KA3 RRAS2 S100A6 SAMD4A SAMHD1 SASH1 SBNO2 SCLT1 SCN7A SEMA5A SGCD SGCG SGK1 SH3RF1 SIK3 SLC12A2 SLC20A1 SLC4A3 SLC8A1 SLCO2A1 SLCO2B1 SMAD3 SMAD6 SMCHD1 SMOX SMYD1 SND1 SORBS2 SPARC SPARCL1 SPECC1 SPIDR SPRED1 SPTBN1 SQSTM1 SRGAP2 SSH2 STARD13 STAT3 STAT4 STEAP4 STK10 STK39 STX3 STXBP5 SULF1 SVIL SYNE1 SYTL3 TACC2 TCF7L2 TECRL TEK TFPI TGFBR3 TGM2 THBS2 TIMP1 TIMP3 TJP2 TM4SF1 TNFAIP8 TNFRSF1B TNFRSF21 TNIK TNNT2 TPM2 TXLNB TYMP UAP1 UGP2 USP12 USP36 UTRN VGLL4 VIT VMP1 VWA8 WDFY3 WWTR1 XIRP2 XPR1 YBX3 ZEB2 ZFC3H1 ZFP36
Column: Table3.xlsx-Cell_type_DCM_count_sign_page_D-Cell-type

Genes (369): ABCA10 ABCA6 ABCC9 ABI3BP ABLIM1 ACOT11 ACSM3 ACTN1 ADAMTS12 ADAMTSL3 ADAP2 ADGRD1 AFAP1 AKNA ALDH1A3 ALOX5 ANK2 ANKRD1 ANKRD44 AOAH AP2A2 APBB2 APOD ARAP2 AREG ARGLU1 ARHGAP24 ARHGAP32 ARHGAP42 ASAP1 ATF3 ATG7 ATP10A ATP2A2 ATP2B1 ATP8B1 B4GALT1 BACE2 BACH1 BACH2 BCL2 BICC1 BNC2 C1S CACHD1 CACNA2D3 CACNB2 CALCRL CALD1 CAST CBLB CCDC102B CCDC80 CCL2 CD163 CD36 CD44 CD55 CDH11 CDH13 CDIN1 CFH CGNL1 CHST11 CHST15 CKMT2 CLEC2D CMIP CNTN4 COL12A1 COL1A2 COL3A1 COL4A1 COL4A2 COL4A3 COL4A4 COL5A2 COL6A1 COL6A2 COL6A3 COL8A1 CORIN COTL1 CPEB4 CRIM1 CRISPLD2 CSDC2 DAPK1 DCN DDX21 DMXL2 DNAJC1 DOCK10 DOCK11 DOCK2 DOCK8 DPF3 DPYD DSE EBF1 EBF2 ELL2 ELMO1 ELN EML4 ENG EPB41L3 ESRRG EVL EXOC6B FAM107B FBLN5 FBN1 FCGR3A FCGRT FCHSD2 FGD2 FGF12 FGF7 FGR FHIP1A FHIT FHL2 FLNA FLRT2 FMN1 FMNL2 FN1 FOXP1 FOXP2 FRMD4B FYN GAS7 GATA2 GATA4 GLIS3 GNA14 GNAQ GSN GUCY1A2 HCLS1 HDAC9 HIBCH HMCN1 HSPB7 HSPG2 ID1 IER2 IGF1 IGFBP5 IGFBP7 IKZF1 IL1R1 IL1RAPL1 INHBA INPP4B INPP5D IQGAP2 IRAG1 ITGA4 ITPR2 KALRN KIF13B KLHL31 LAMA2 LAMA3 LAMB1 LCP2 LDB3 LEPR LMOD2 LPAR1 LRIG3 LRRC2 LSAMP LTBP1 LTBP4 LYST MACROD2 MAGI1 MAMDC2 MAML2 MAN1A1 MAP1B MAP3K8 MAPK10 MCAM MCTP1 MERTK MET MGAT4C MGP MLF1 MLIP MPP3 MSI2 MT1M MTHFD1L MTUS2 MYBPC3 MYH10 MYH6 MYH7 MYLK3 MYO1F MYO5A MYO9B MYOM2 MYOM3 MYOZ2 NABP1 NAIP NAMPT NAV2 NEBL NFASC NFKBIA NFKBIZ NNMT NNT NOTCH3 NOX4 NR4A1 NR4A3 NTM OSMR P2RY14 PARD3B PARP8 PDE1A PDE3A PDE3B PDE4B PDE4D PDE7A PDE8A PDGFD PDGFRB PDLIM5 PDPN PDZD2 PDZRN3 PHACTR1 PHTF2 PIP4K2A PIP5K1B PITPNC1 PLA2G5 PLAUR PLCE1 PLCL1 PLCL2 PLCXD3 PLN PLTP PLXDC2 PLXNA4 POSTN PPARGC1A PPM1K PPP1R12B PPP2R5C PRICKLE2 PRKD1 PSD3 PTGIS PTP4A3 PTPRJ RAB10 RAB31 RAD51B RALGAPA2 RASA2 RBFOX1 RBM20 RBM24 RBMS3 RCAN2 RGL1 RIN3 RNF213 RNF24 ROBO1 RPS6KA5 RRAS2 RUNX1 RYR2 S100A6 SBNO2 SDC4 SEMA6A SERPINF1 SETBP1 SGCG SGPP2 SIGLEC1 SIPA1L1 SLA SLC16A7 SLC20A1 SLC41A2 SLC4A3 SLC4A4 SLC9A9 SLCO2A1 SLIT2 SLIT3 SMAD6 SMAP2 SMYD1 SNCAIP SNX29 SOD2 SOX6 SPARC SPATA6 SPECC1 SPHKAP SPIDR SPOCK1 SPSB1 SRGAP2 ST6GALNAC3 STAB1 STK17B STK4 SULF1 SVEP1 SYK SYTL2 TACC2 TBC1D8 TBX20 TBXAS1 TECRL TENM2 TFPI TGFBI TGM2 THBS2 THBS4 TIMP1 TMEM178B TNFAIP3 TNFAIP8 TNNT2 TNS3 TNXB TPM2 TPSAB1 TRPS1 TTLL7 TYMP UAP1 UNC5C UTRN VCAN VGLL4 VWA5A VWF WNK2 WWTR1 XPR1 YBX3 ZEB2 ZFHX3 ZFP36 ZHX2 ZNF331
Column: Table2.xlsx-Cell_type_ACM_count_sign_page_D-Cell-type

Paper: PMC10242083
